Paper: PMC3081805
Source: Rummagene, which extracts columns of genes from supplementary tables. Genes are given as human symbols even where the study used another organism, and not in the table's order.

Column: mv-v17-885.nxml--Gene_symbol
Caption: highly expressed tags, with tag counts ranging from 200 to 3,511, are shown in **Table 3**  Forty mapped genes with most highly expressed SAGE tags in the three HTM libraries (After the removal of ribosomal proteins)APODLOC100133315KRT5CLUS100A8B2MS100A9MYL9NCRNA00182GAPDHHNRNPMNEAT1LOC100131754CST3KRT15CTSDGLULIGFBP7PERPMYL6TGFBICXCL14PTGDSANGPTL7S100A6KRT14ITM2BLOC100293090COX8AACTG1FTLC10orf116MYOC
Genes (28): HNRNPM, GLUL, PTGDS, ADIRF, S100A8, ACTG1, KRT5, PERP, S100A9, S100A6, ITM2B, GAPDH, COX8A, MYL9, KRT14, B2M, TGFBI, CXCL14, ANGPTL7, IGFBP7, MYOC, CLU, KRT15, FTL, CST3, MYL6, CTSD, APOD
